Gene lists read by software from the paper's tables and supplementary files (Rummagene). Names were converted to human gene symbols, whatever the organism studied; row order is not kept.

Genes (444): ZBTB7A ZDHHC5 CHRNB1 BEGAIN WDR6 ACVR2B NSUN4 AXIN2 ROGDI GRK4 APPL2 ITPKA GGA1 BIN1 LY6G5B HIF1AN TRPM4 LHPP UTP11 MDM4 FCHO1 LGALS9C NDUFB8 USP39 SYCE1L SERTAD3 FAM177B CENPP SLC7A1 SYN2 DUS2 ATG7 PAM GFER UQCC1 BMPR2 TSEN15 MELTF UBE3B DCPS CCDC126 TRPC4AP RPS20 SIRT1 DENND6B FANCD2 H3-3A CTC1 ERMP1 SNX13 GGTA1 TNRC6A RHPN1 STIMATE RGS12 FARP2 DDX39B MSL1 PILRB FES HORMAD1 SLC67A1 TELO2 PPP2R2D TMEM43 RSRC1 SPP1 METRN DDX51 TCF20 RPS26 PEX6 CEP170 TLDC2 FAM167A DAPP1 NDUFB1 EIF2B1 PAQR8 BLTP3A ZNF304 UBE2E2 ATP6V1E2 NECAP2 REEP5 DNAAF11 AGPS LNPK PIDD1 SLC25A29 AFAP1 FLVCR2 PRKCZ STMP1 MIER1 WDR97 B3GNT7 ARL16 GLI4 FAM234B MPI PHKG1 PPIP5K2 STRADA AKT1 CCAR2 CNNM2 YWHAB POLR1D TRIM4 HEATR3 TSPAN3 UBA7 CYP19A1 RMND1 MAP1S SLC44A2 GAL PTPA UPK1A SIGMAR1 HOXB2 LRRC45 HLA-DQA1 TNPO1 TAP2 SLC25A13 SNX11 RTN1 VIL1 DEPDC7 PCMTD1 B4GALT7 ROCK2 PRRC1 ADD1 HLA-G LSP1 XCR1 ATP6V1D ZFAND2A ERCC8 SLC68A1 SARS2 PLCL1 CEP192 UNC119B TPSD1 NCKIPSD BLK PSMA2 INO80B ZNF548 KNDC1 NNT ZBTB38 POLR2L BCKDHA SEC61A2 NDFIP1 PSRC1 LPAR2 ZNF589 SAE1 SRP19 PHF11 ZNF292 SLC71A2 MYBPC3 TAP1 KLF11 RNF185 METTL13 ZNF575 PLA2G4B FTSJ3 TUBB6 MYLK4 H4C16 MED15 IPO8 NFATC3 INO80E TMEM204 BCAR1 SNAP47 HRK TIAM2 LANCL1 ARID5A KIF1B WHR1 MPP2 ZNF142 PRRT3 PPP2R5D TMBIM4 OASL MEAF6 GMPPB CHP1 TRIM15 ARL5B BAIAP3 CUL9 FARP1 CRAT DNLZ PLEC MAP1LC3A MAP4 BAG4 BRD3 PRKCE ZFP90 SYNGR3 BAK1 PSEN1 MTERF4 FCHO2 DDAH2 ARRDC5 CRELD2 LRRC61 HAAO ZC3H12D EZH1 SLC35E2B CACNB3 EXOSC9 TMEM87B CDC42 UCP2 SURF6 GRINA HLA-DQB2 LMF1 NEIL2 ZNF786 GSDMB MAD1L1 EVI5 AKTIP WAC AOPEP SNTA1 SEC16A ARVCF SPTBN5 PMM1 UBXN6 CUL7 DYM PSMD4 ZKSCAN5 PLXNB2 COL6A1 ISOC1 PRKCA NT5C2 PNMA8A RNF166 TCP11L1 STRN ZBED4 NEURL4 CHAF1A BSCL2 MVK ISL2 SCAMP2 SHOX2 POLR1H EXOSC6 CTU2 ACSF3 MADD SLC31A1 SDK1 DHRS1 TULP4 VIPAS39 FAM216A NBPF1 UGDH CYBA PEAR1 U2AF1L4 SLC26A8 RAPGEF1 ESPNL TACC3 HSD17B1 FIGNL1 FAM76B MYO9B UBE2I PRMT7 ARL11 FOXN2 PSMB8 SPRYD3 ZNF425 UGGT2 SLC7A6 TNFSF13 OXLD1 SFI1 SPATA2L H2BC12 THOC5 AKR1C2 CCR1 C8orf58 NOL4L RRBP1 ANGEL2 RHBDL1 PNMA8B SOAT2 ADAR TMEM91 ARHGAP33 MRPL52 PLEKHG3 SMIM8 LRMDA GATM NDUFAF1 STK24 ABCF3 ANKRD24 ERP27 CDC7 ACSM1 NUP43 LILRA5 ORMDL3 DDX42 MECR MFGE8 XRCC1 NDST2 MST1R TRIM38 INAFM2 SH3BP1 FAM177A1 PTPN1 CD151 CYP2D7 SP1 CD302 CCR3 TMED8 PABPC4 FDFT1 ECHDC1 LYSMD4 JMJD7 CAPRIN2 GAPVD1 CALCOCO2 HLA-DQB1 TBKBP1 NUP160 SLC4A2 MED19 KHK SLC49A3 RBBP8 HMCES DDX6 PHLDA2 ELOVL7 SHF VARS2 MERTK NUCLEOLIN TRAM2 GTF3A LSS COMMD7 IQGAP1 FOXK1 ZNF500 MGRN1 TMX2 DTNBP1 CCDC134 RPL9 ARLN SAMD15 PPIL2 HSD17B7 YPEL4 SLC22A31 RFXANK RTF1 TSSK6 CD44 DOK7 ZNF503 RFT1 GSTO2 RSRC2 TOM1 AP4E1 TPCN2 SLC5A6 CPLANE2 EDEM3 BTN3A2 TBXAS1 TEF KCTD10 PRMT2 NEK9 MPHOSPH6 VPS33B HLA-DQA2 KCNMB4 CEP85 ADO EIF2AK4 ILRUN NAGK FZD2 HMGN4 SLC20A2 NT5M SUOX HFE HLA-DRB1 CDA HLA-DOB DOCK9 PRKAG1 SLC5A11 USP53 HYAL3 ZFP82 NINJ1 ATP6V0B
Column: medi-105-e48819-s006.xlsx-Table_S5-Unnamed_6

Genes (103): MELTF PTPN1 NUP160 LANCL1 RSRC2 BAG4 NUCLEOLIN GATM SYN2 TOM1 LRRC61 NNT SFI1 PSMA2 ZC3H12D VIPAS39 CALCOCO2 LYSMD4 RGS12 NDFIP1 CEP170 TMED8 CUL9 ZNF142 INO80B IQGAP1 PNMA8A PLEC PRKCE MECR RPS20 MAD1L1 B3GNT7 ZFP82 TPCN2 EIF2B1 MDM4 SNAP47 PCMTD1 MYBPC3 ESPNL ACVR2B SPP1 GAPVD1 EDEM3 UBE2E2 GSTO2 NOL4L ATG7 GGTA1 SAMD15 RTN1 PLCL1 CHP1 ADO FAM177B LSP1 AOPEP TMEM204 RTF1 CCDC126 SLC5A11 SUOX EVI5 ZBTB38 FAM76B FOXN2 CD151 RNF185 FIGNL1 PRKCA GRK4 AGPS ATP6V1D RSRC1 NUP43 SEC16A SHOX2 ERP27 COL6A1 ADAR CDC7 PNMA8B AKR1C2 POLR2L WDR97 AXIN2 ECHDC1 OASL ADD1 VPS33B ABCF3 ANGEL2 CCDC134 TACC3 THOC5 FOXK1 CEP192 SP1 SDK1 TRPM4 RPS26 STMP1
Column: medi-105-e48819-s007.xlsx-Colocalization_result-Unnamed_14

Genes (2254): SLFN12 ARFRP1 PSMB6 KIF23 KAZN CP TRIM2 BMAL2 NDUFB2 IRAK1 CPLX2 RASSF7 KCNMB2 ZBED2 NUDT7 POPDC2 ABCE1 ATP5PB ATP5PF ST18 EPCIP TMEM214 NEK4 ZBED1 WDR59 VPS37C IL1R2 USP9Y TOP2A SERPINA5 ANGPTL3 WASHC5 AIMP2 NEU3 SF3A3 RANBP17 KRT14 H4C1 LDB2 PPP2R2D VAV2 MOK CRH DCT ASB13 ECI2 RXRG RWDD1 DOP1B XAB2 CDSN DUOX1 FAABTP KCNQ1 CCNK CXCR5 ZKSCAN8 ATP5MC1 GAPDHS ANGPTL8 ACSL6 RAD21L1 NDST3 RGS12 RND2 CHST4 GALNT14 INAVA NDUFV1 OCA2 NOAZFP PLPPR2 EIF3J NDUFB4 C1QA ARR3 AADAC PLA2G5 SPAG6 NUDT4 DERA PPIF GET1 ITFG2 FANCA TRIT1 AIMP1 SCARB1 UBE2NL CDK5 OR2H2 PAFAH2 HSPH1 CCRL2 KCNG2 PORCN GADD45G TMEM184C TSKU TPMT MIIP MAST2 GK ANKRD34C DIPK1A MAP3K8 HOXD10 SERPINI2 GDF10 IL4 PCSK1 PDHA1 POMP YBX2 STEAP3 TNFRSF8 SLC24A2 CRADD MLEC STK16 ARC HPD TSSK2 SLC6A7 MPPED1 C6orf15 MPP2 TFDP3 LILRB3 MYL7 NAP1L4 TP73 CHCHD3 TOX HPX RGS14 SEC23IP KRT31 ZIC3 DIO3 ADAM18 RAP2A RASSF9 AKAP17A PDX1 RAP1GDS1 MAPKAPK3 ARHGAP11A PARK7 PHC3 PIGV ZNF701 NINL SULT2B1 BOLA1 ERO1B E2F3 KLK14 UQCRFS1 MUC5B MTIF2 CD40LG RHO NDUFAB1 GDAP1 MYBL2 SNTG1 ZNF141 RFTN1 XPNPEP2 GUCA2A CDH4 TPO CNGB1 ARHGEF28 BUD31 ZNF117 DRP2 PTCD2 FAM124B AP2B1 SOCS2 MRPL42 RBPJL MEP1A GBX1 OPRPN SLC6A9 MNT TBR1 STMN1 SLC1A5 RAB27B PTPN4 IVNS1ABP RCE1 MMACHC HOXB8 KCNK3 ADAMTS12 SLC10A2 NDUFB3 MRPS33 COX5A TPI1 ZBTB32 GRID2 STX4 SYNPO PLCG2 DNASE2 ALG5 MPP3 GRIK5 GDPD2 PSORS1C2 SLC41A3 DNMT3B FGF1 SLC25A15 KHK BCL2L10 CXCL11 PILRA ACAA2 CTDP1 GABRA3 PRB4 ELL3 TCTN1 TP53 DDX56 PCDH8 OMP SHISAL1 MYH1 RPS6KC1 CDK2AP1 TOP6BL COLQ IL26 GDF5 VCAM1 CNNM1 TSC1 MBD3 CCAR2 TTK TNPO3 SIT1 PSMB10 CBFA2T2 TPST1 LARP7 PPM1A FUT9 ADGRE3 DRD1 JMJD6 SALL1 PEX11A KBTBD11 GRM8 CIAPIN1 SPATS2 ERC1 CRYM CA10 IGSF9B DNAJC15 MTARC2 PGPEP1 UBIAD1 CFAP45 SIPA1 PSMF1 SP2 ZXDB ZNF155 IFT27 RBP3 USP21 PPP1R26 CPTP GTF2A1 NRXN1 RUSC1 NPY2R RFC3 CYB561D2 GIP MBTPS2 PRSS53 KLHL22 GSC2 ATP2B2 CRYBA2 HSBP1 GPRC5C KRT36 ALDOB GRIK3 EXOSC4 PLAAT4 DDC COPS6 ZFAND1 EFS PRMT8 RAD51D HDHD5 CABP5 ZNF675 ROR2 CYP27B1 REST BHLHE41 ZNHIT1 H3C1 IPO4 FLVCR2 PRG2 OGFOD2 SLC35E3 IFNA2 GABRR1 TDRD1 PEX5L ATG3 MGAM SIRT5 PPP1R14D OXCT2 KRTAP9-9 C1QL1 MOCS2 EPO AMELY MFF ATXN3L FLT3 F12 PKMYT1 SH3GL2 GRIA3 C21orf91 CBFA2T3 SHLD2 GNRH2 ZNF629 NAALADL1 MAN1B1 FUT6 IRAG2 NXPE4 RAB3IL1 ARMH3 RAC3 NTN3 GP6 SCYL2 KEAP1 WRAP73 PPP1CC ZG16 KRT37 ISCA1 SEMA5A CHM HLA-DPB1 CDC25B AZI2 RREB1 PDE7B IGH COL21A1 UQCR10 CWC25 UGT2B4 TEX13A PHYH SIRAL2 TRIP4 MYRIP RRS1 JPH3 TRPM1 RIMBP2 PRPF18 FRAT2 PRSS16 SLCO1C1 PPP1R13B EPAS1 TRIM29 PDGFB SNUPN SEC14L2 GPC4 KANSL3 SGK1 C9 SLC25A12 FBXO31 MAPK6 CST3 ASCC2 CFTR KCNMB4 SLA KIR3DS1 PNPLA6 ZNF219 IER3IP1 INPP5K DDX28 P3H2 AP5M1 GOT2 PCDHA9 FBP2 ZNF467 TSHR HEYL CYP17A1 MAN2B2 OR2C1 CHMP7 IFRD2 SDHAF1 NXPE3 MINDY1 LYSET GIMAP6 GHSR TTLL5 CYP27A1 DLAT TM9SF4 NDUFS1 MMP17 GZMH MAFK PAEP SPATA2 KIF21B LAT ABT1 NDN LTB PLK1 GPA33 SLC31A2 AGPAT1 FZD7 TMPRSS3 PRKAG1 FZD9 DLGAP2 GPR21 SDC1 BATF CPN2 AVPR2 FGL2 ITGB1BP2 KBTBD2 C10orf95 TRIM15 DNAH6 TRMO TIAM1 GPR35 EDRF1 RBMX2 MRPS18C CCDC170 HDDC2 EN1 ENDOG SGCD PGK1 MTCL2 BRD9 RPS16 CACNA1I ZNF415 B9D1 ROGDI PTGER2 ASNS CYTH3 ALCAM CRLF1 SF3B5 PGAM2 ELOVL5 MFSD12 PSPN INSIG2 GALE KREMEN2 SLC9A2 SEMA6A PSTPIP2 SETD4 PIK3R5 ZNF324 TCTN3 DNM1L PPP1R16B DUSP9 ZNF93 QTMAN CTNNBIP1 ARMC7 SLC17A5 ARFIP1 CST2 TFCP2L1 SOCS7 UQCRQ PAX5 TBKBP1 IDS ZNF395 TERT ZNF248 POFUT2 GNAZ CYP11B1 RGS3 RGS16 ANO2 CD1E MYO15B TUT1 SMO CDC6 PRC1 SERPINB7 RNF130 PKIA CUL9 DOCK5 RAB25 DHCR7 MAPKAP1 NRL CNOT4 SCN10A MATK TESC OVOL3 PCSK7 ZNF592 PMF1 ADSL LPAR3 MDH2 RIN1 SOX15 RTCA GJA5 PPM1F NEUROD6 TOX3 CSF3 CHRNA5 ELF3 FASLG ZNF277 DDX31 TMEM187 PLA2G12A SLC5A1 EFCC1 INS NCLN NDUFA1 SNRPD2 JAK3 FZD1 RPIA VGLL3 CENPA IL21R NFKBIL1 B4GALT6 TRPC5 LHX6 GRB14 SLC29A3 CPVL YKT6 MRPS22 CD82 AFM FOCAD EMC7 IDH3A SMU1 ERCC1 CFAP46 HRH3 DAAM2 MLH3 SOCS3 BDH1 RARA PTK6 CA8 MYL6B PLXNB3 UROS MAPK8IP2 ASMT CDX2 TNXB GPN2 SMOX EPHA7 DECR1 CD53 KDSR IRAK3 COG2 MAP3K10 GCA COX6C COQ9 ASAP3 RAB33A CSHL1 SEMA4A RNF14 ARAF ESYT1 DNAJC22 FA2H CCDC93 UNC5C GP5 MUC1 CYRIA UCHL3 GABRQ SLC5A2 SPART CENPN BARX1 BMX IFNA17 EIF2S2 WNT5B CORT EPHA4 DOK3 TNR S100A5 MTUS2 PRM1 AMHR2 SLC12A4 F8 CA14 SPEF1 RAPGEF3 BSN KYAT1 GTF3C5 ATP5PD GGA2 IMPA2 TRPC6 ZNF839 CTIF P3H1 PPP2R5A SLC44A4 SLC61A1 OVOL2 ACOT8 CADM4 TGM4 MYRF DUOX2 CHI3L2 IFI27 RALY PIGZ CCL11 PLPPR1 KLKB1 KLF1 POU4F3 APOO HS3ST2 CHST15 EXO1 CC2D1A IFT25 SPR HK2 SORCS3 REM1 USP49 NR0B1 ZNF221 SLC12A2 ATRAID TDO2 PPP1R2C IGFBP2 MRPL13 CARS2 RNF4 C3orf18 TDRD12 OR1F1 COX8A IL18RAP NPY ADO SPN CGGBP1 DPEP1 MNDA BRCA2 ABLIM3 STARD8 C1GALT1 PDHA2 ACKR2 GNB1L DNAH17 DDX43 DNAI1 MAGEA10 PPIC RFPL2 KCTD9 MEGF8 TIMM13 CFAP74 CASS4 RPL26L1 CS SYT12 TMEM238L MYH10 HYAL1 CLEC1B DLL3 SSX1 TRIM3 LRRC42 KCNA2 EXPH5 ZNF682 XRCC4 AGR2 RAB3A TTC19 ASB7 SLC12A6 EPHB4 PROC AGFG2 GPR157 DERL2 NKX6-1 POU5F1B ISOC1 HOOK2 VPS33B FAM169A BRME1 XPNPEP3 POLR1D ATP2C2 NOL3 GCFC2 AVIL NQO1 SMCO4 ZNF576 SLC4A5 PRKX AQP8 RHOD OR1A1 PVR MAPK11 ELANE EPS8L1 BMP8B FAM111A MVB12B ADAMTS9 PTPRT NDUFB5 PPP1R3D ADARB2 TAF1A VAMP5 MYO10 FCN3 LARS2 ADAM20 FOLH1 KCNK1 NTRK1 MYO7A FAM174C ARHGAP45 DEXI SLC17A4 MMP12 SMR3A PNMA3 NUDT6 NTSR2 MNX1 MLPH TBC1D1 MCL1 HOXC10 SLC22A3 GGTLC1 CPA4 PDSS1 CD79A HPSE PPP2R5D MYH14 PRKCH POM121 WNT11 CLSTN2 CD37 ARHGEF6 COQ3 METTL22 AGAP2 ACKR4 GCGR F11 HCRT DIRAS3 ACTL6B VWF PSMB5 QSER1 MUC4 RCC1 GCAT GBE1 FABP1 CHAC1 NME7 MAL TUSC3 HPS1 SOX17 UBC PTGDR2 CAPN6 LRRC14 SLC27A5 NPL ALOX12B COTL1 P2RX3 NLGN3 H2BC5 PVRIG H2BC14 PDE1B TRAPPC14 PIP5K1A PGRMC2 GREM1 GATA3 HTR2C PAK6 HAO2 RORC TSGA10 TMEM185B GPD1 ADGRF1 XCR1 PRPH2 HK1 CLIP2 TMOD3 GAA KCNB1 GRINA PSMC3IP PITPNM3 NDRG2 NADSYN1 TMCC1 EHD1 PCDHB11 TIMM8B BCL2A1 CCZ1 GYPC SH2D3C ERC2 ATIC STK24 TACR2 IGK DENND2B GDF2 PLAG1 TUB GART TRIM17 DLD THAP3 UPB1 PHTF1 FAM149A FGFR2 STXBP5L EEF1AKMT2 DLX4 FGF6 NCAN GNRHR MYH15 FTSJ1 BCCIP GHRHR NEK3 FUZ PTN CYP3A7-CYP3A51P ZIC4 KCNV2 TYRP1 GLRX3 SEPTIN8 CBLC C2CD3 EEF1E1 HOXB6 ICAM1 WRAP53 NRG1 AP1S1 PIK3R3 PRKG1 MPL MMP1 HPCAL4 GLRX2 ZHX3 NDUFAF1 ERBB3 TBX5 ATP5MG LYPD1 KIAA0408 EMG1 KLK13 ZNF276 BTBD8 TMEM242 KLK3 MDH1 ARHGAP24 WDR41 MEAK7 NOCT EIF3K PCDHGA9 DPP6 KCNG1 UNC119 EI24 SEL1L3 FPR2 RGS4 MCTS1 ETFDH MYBPC3 FCER2 BMS1 SGSM3 NXPH4 PRKD2 MYBPH DHRS2 STEAP1B EFNA1 ST6GALNAC4 NFIC CSF2RA GZMA TRPC7 ABHD6 HSPE1 SMAP1 STXBP3 CLIC2 NMUR1 PDYN EHF ECSIT TIMM10 CYP46A1 PTPRS TSPAN13 ALAS1 CAMK1D EIF2D ACTL7A PDPR RIC8B ACTN3 EDEM1 LAX1 SLC16A1 VOPP1 HABP4 SLC35F2 NECTIN1 SNAI1 RNF121 LHX2 AK1 RELN PIP5K1C NCAM1 THSD4 SMCP TNFSF15 PTPRH DKK1 TOP3B NPPB SCUBE2 ADCK2 GRB7 DNAAF11 ANK1 FCN2 STX3 KRT12 PCDHB3 CLEC4M SLC67A1 CEP41 MRPL12 SLC25A38 PDK1 C6orf47 PTPRN2 TMX2 MASP1 SLC2A2 MLF1 KYAT3 SPINT1 HPSE2 KLHL1 PARL CDR2L F2 DUSP3 PRSS22 C3AR1 CANT1 TM7SF2 CBX2 RPRM POLR2F CETN1 TRIP6 GFOD1 SDHD C11orf16 MMP20 GPR17 POLR2H LCAT QPCT STAT5A FCGR2C ADAM2 ST8SIA2 SOBP NDUFB1 SYT2 EHD3 APC2 ACOT7 HOXC5 MACIR IFNGR2 SOX2 KHDRBS2 PSG5 KMT2D UFD1 KCNN1 KIF5A HNRNPUL2 SAMM50 PSMD5 CPLX3 SEL1L CCDC69 ADAMTS8 ZDHHC24 FTH1 NUP214 CISD1 ITK LTA THOC5 PIK3CD ADAM7 MTA2 CRTAM GNAO1 ZNF480 ZNF574 CYREN PLOD1 PSMD3 TREML2 SLC25A20 UCP3 LMO2 CYCS H4C7 HSD17B3 CHRD HAS1 CBR1 CACNA1B GDF9 STX10 RBKS CBARP DENND3 RPH3AL APPL1 PEX12 APEH B3GALT4 EPB41 CHEK2 PAX6 PPP6R1 CCDC40 ORC4 KRT32 KCNN3 GUK1 PCCB TPPP3 RFX1 MMP26 TNFAIP3 ABCD1 TBX10 MTO1 SLC5A12 IFIT3 CFAP44 AGT BMP3 TLL1 IDH2 PTPRB POU2F3 FKTN SLC6A2 SLC43A3 IHH PLA2G2D RAX SULT4A1 HSPA6 PRDM8 STK10 S1PR5 RPS6KA1 THG1L C2orf72 MCOLN3 IGFALS MST1R DNPH1 EPB41L4A APOL6 MICAL2 SLC27A2 SLC25A44 KAZALD1 SREBF2 ETNK1 C22orf31 TACO1 ADRA1B LILRA4 MOCOS OAS2 EBAG9 ERG SLC1A2 KCNH4 NOS2 LIMD2 ARRB1 BMPR1B ERF KLK1 AP4S1 WWP1 GUCA2B DNAJC7 SPAG5 MTM1 SLC37A1 PHLPP2 FABP3 TYW2 C8G APLNR NEUROG2 EXTL3 ANKRD28 PHACTR1 KLRD1 PARVB ALPG FUT5 CRP CACNB2 IER2 NDOR1 DBI WIPI1 DVL3 USE1 RET CELA3A DCBLD2 TMEM11 MPI PRG3 ST3GAL5 TWF2 PAGE1 DSTYK COX7B PRDM4 LYPLA1 PLEKHS1 SERPINB13 PUS1 GRM1 CLN8 TNIP2 REC8 TUSC2 CTSL SPIN2A PRKCA ADAP1 CLDN18 WHR1 NUP88 JPT1 KCNJ8 AGTPBP1 FHL2 RUBCNL PGLYRP1 GABRD PTHLH TMPRSS2 MED31 SHOX CACNB3 MTSS2 LRIG1 TMOD2 CCKAR SERPINA10 HSD3B1 PLAGL1 PPIL6 SLIT1 COA4 MMP13 FKBP10 CPNE6 DRD3 PGAP4 CCDC28B HCRTR1 SLC17A1 OAZ3 PRKCE SPTLC1 P3H4 SHC3 KRT10 FBXL18 EPHB3 LILRA1 NECAB3 NDUFS3 CUBN MLLT1 TEX28 ARSB OR2J2 CNN2 CYP2U1 LDHA ST6GALNAC2 METTL9 HNF4A CGRRF1 UQCRC1 TRAF3 IL13RA2 ABCC1 RPS6KA2 AJAP1 JUP PGGT1B ACP2 TASOR EYA3 SARDH ZNF143 FXYD2 RETREG1 VPS13B PIWIL1 CLDN3 MON1B ABCB7 NUP205 MAP6D1 BTN3A1 EEF2KMT SIGLEC5 TLR6 HBD GRIN2D SLC22A7 AHSG CCDC177 ARMCX5 ZNF749 TCP10L DOCK6 TRIM31 IL15RA WNT4 DPP8 DUS2 NUDT15 ATP5MJ AKAP1 ABCC8 IL33R ZNF407 ATOX1 PLG PGBD5 NDUFAF4 RBFA TNFRSF11B ZBTB22 NEUROG3 ERVMER34-1 RALGPS1 CENPI SCGB2A2 DIMT1 CHD2 KCNK12 GPR31 CHRNB1 NUDT2 ATAD5 NAB1 FGF14 OASL TAS2R7 CENPC CD33 CLDN14 RNF123 HILPDA DSCC1 LY6D PICK1 DHX32 ADRB3 SNAP29 FARP1 CNPPD1 EPX EMC6 LYRM1 KIF11 AGBL2 GNA13 TCF21 TRAIP PSTPIP1 FAM184A STK25 SLC11A1 ISG20 MLLT11 HRG KIF5C ATP8B4 RNF139 SAMD14 SLC25A46 HACL2 SLC2A11 SFT2D2 MILR1 NDUFB6 ZNF391 KRT81 LRRC31 PSME4 SOAT2 DBNDD1 PCYT2 FAM204A ZNF8 LYZL6 TARBP2 STAT4 PLAC1 KCNS1 IL10RA DRD5 KCNJ14 DDO CYP3A43 B9D2 NRSN2 PIP5K1B TAOK1 DGKG DMAC2 UBL4A PECR NLRP1 SPOCK2 SMUG1 PHKB NUP93 MATN3 ERP44 CLCA4 MRPS14 SPATA6L TIMM22 NAT9 NDUFB8 CHST7 FAM171A1 SF3B3 GPR176 MYH13 COX15 SRR SLC22A13 CFHR2 BMAL1 ATP5F1A COLEC11 LILRB1 DIABLO ACVRL1 H1-1 C4BPB KITLG PPARGC1A MELK MCM10 DENND2D EOLA1 XDH EFNB1 CRLF2 HFE COL17A1 OR3A2 CADPS TEX2 CD3D NPAP1 GAD1 TFF2 KRT4 MRPS11 CKMT2 CPA2 COX7A2 PDE6G ZNF507 APBA1 SOCS1 GRHPR NPHP1 FETUB TMEM147 UBE2S UBASH3A KRTAP5-8 CYP2C8 CYP26A1 TRIP10 LSR RAP1GAP2 BHMT2 LFNG PRM2 KCNH1 ZNF646 SCN8A FAM110D APOBEC1 CYC1 ABHD11 EIF2B4 MRPL15 CACNA1E CSNK2B TMEM156 PAFAH1B3 PBX2 NGF FGF5 CARS1 UAP1L1 MTAP BEND5 MRAS ATP1B2 CLEC7A LPAR2 BLNK ITPKC ATXN7L1 PARP1 HEBP1 VAC14 TSLIG3A EPB41L1 MRPL22 LST1 MAPK8 PHKA1 KLHL18 COA7 ALOX15B MTMR2 POLL PARP3 KLK10 RNF10 IL27RA PCGF1 CYP2D6 NDUFA6 SOS1 COX10 KLHL27 CEP192 RRAGD ZCCHC4 CASP10 SLC25A17 ADCY1 CALCA APH1B CD247 IFT122 IMMT SQSTM1 KRT33A SPRED2 DOLPP1 LIG1 ETNPPL COX5B TUBB2B NOX3 PWP2 WDR55 HGS PHF1 STX17 FASTK MYH4 FZD2 PRAF2 PITPNC1 MEGF9 RAB11B PRPS1L1 CDON ENTPD6 N4BP2L1 CCN5 MTMR1 CDH10 OSBPL3 HESX1 LHPP FAN1 JAG1 TNFRSF9 MSRB2 CCNP CDH9 SERPINB8 ATP6V1B1 CD101 TIE1 HLA-DQB1 SEMA3A PCTP CSF1R MIER2 TBC1D22B SRPK1 ZNF384 ATP5F1E MMP14 TMEM63A SEC14L5 NUDC LAG3 TBX19 NARS1 NAA35 RECQL4 KIR2DS5 BIRC7 TRIM68 CDKL1 BPY2 FOXN1 YIPF3 CCNA1 SMNDC1 NUBPL ORAI3 CYP20A1 NDUFA9 MPC2 KCNA5 MRPS12 COPS5 BCL2 ORM1 GAR1 SLC68A1 OSTF1 GOLPH3 ICAM5 POPDC3 ZNF234 OPN3 VTI1B MTHFR HBZ GRIN1 SLC6A13 PQBP1 TKTL1 MAU2 SEC14L3 AFF2 C2CD2L ETV7 TMSB4Y CLIC5 SYN1 CRYBB1 MDFI TP53TG5 TRNAU1AP SLC9A3 YIPF4 GTSE1 SYNGR1 BTN3A3 SMG6 SLC1A6 SLC6A11 SPINT3 LGALS13 CDT1 ARHGAP44 SLC14A1 LRCH1 TEP1 HSD17B2 CD320 CDH18 ACKR5 CLCA1 MRPL4 SLITRK5 PHACTR4 KCNA4 COL11A2 PXMP2 BRSK2 ANG SMAGP COMMD3 SLC25A3 TFRC EFHC2 GRSF1 SHBG KCNJ4 ITGA2B INPP4A CCNE1 PINK1 MISP AMBP QRSL1 SIGLEC7 EPHX1 MERTK DTX3 PAX2 ZNF804A CAPN9 CCR6 LOXL2 IGF1 CWH43 PPP2R5B RBP1 TAS2R16 ZNF32 GCC1 PSAT1 MOSPD1 ASCL3 H2BC11 SHCBP1L TACR3 SPTLC2 PKP1 EOLA2 PARP6 REG1B NAGLU CXCL2 CSDC2 GSTK1 GJA3 CD207 NUCB1 TTYH1 ALAD MED22 PIWIL2 MRPL33 TRIM46 DLC1 RAMP3 PKD2L2 CDH7 CHAF1A CHST1 CYP2J2 DNASE1L3 P2RY10 HAVCR1 CDKN1A SLC6A5 TSLIG2 CCL27 RFPL1 ATP5PO FSD1 OGFRL1 GM2A TRAF3IP3 SRC ZNF273 HABP2 SAYSD1 CCDC22 ANKS1B ATP5F1B IFNA16 ALOX15 AOAH SIGIRR C1orf50 TWSG1 BLVRA ABCB6 ZBTB25 PTCD3 SLC30A4 KALRN OR10H1 MAG DBR1 TIMP2 PI15 ATP6V0B UGT2B15 FOLR1 TCP11 CIAO3 NDUFA8 CCNJL ITGB4 HOXB13 GCM2 PLEKHB1 MADD GPR137 ARHGEF11 BPGM TGM3 QDPR LAMB3 RALB SEMA4G HBQ1 MLX PLXNC1 FZR1 SKAP1 POLR3K OR10J1 RPL35A MS4A2 IL10RB LAMA3 TEX261 MC5R WDR45 GPRC5B ANGPT4 AAGAB KCNQ4 DCC CD7 SLC38A1 DCLK2 EGR4 PSG11 PUS3 SH3BP4 KATNB1 CELSR3 MRPS18B EFNB2 MPC1 CD300A OR3A1 OTOF RIMS1 ITGA6 ACAN LUZP4 GRIK4 UQCRB RPS6KA6 GPALPP1 DYNLT1 CXCL6 SIRT4 CEND1 ATP5F1C PNLIPRP1 CLDN10 ADRA2A PEG10 ADRA2B GSTZ1 ITPKB HK3 DEPDC5 HACD1 BAG1 ARAP3 NPAS2 HTR3B ASCL2 CYB561 NUDT1 FGF9 TBCEL IBTK RNF128 CRYBA1 KIAA1614 TMEM223 PPFIBP2 RNF125 CRISP3 MAGEA11 TSPAN31 GSPT1 ADAMTS13 BRINP3 SLCO3A1 TDP1 HOXD11 FPR1 PMP2 TSR3 ZNF80 S1PR2 COX4I1 ENTPD1 NR0B2 DNPEP HOXD12 ACP6 SLC15A1 IFFO1 CDK20 SLC22A6 HBE1 PSMB9 NUDT18 TMEM140 MAP4K1 CASD1 PTPN6 TRH TLX1 SLC9A8 POLE2 IL36RN OBP2A TAP2 TPX2 CCN4 LILRA6 ATF4 GDPD5 TNIP1 SPRR1B SSNA1 SERPINA2 DPH2 FKBP4 IL5RA LPCAT4 RASL11B KRT19 CXCR1 MOGAT2 GPATCH1 FCGRT NFATC4 GIT2 FASTKD1 ARID3B AQP3 ART1 SLC16A8 SS18L2 HCCS CYP2C9 RPL39L CAPN5 MICALL1 HOXB3 CALB1 KIAA0319L ZMYM6 EFEMP2 PSCA PKLR ACVR1B GJD2 MRPS30 NFKBIA CEP104 ZBTB7B CYP4F8 HOXA2 BST2 GLT8D2 ABCB8 RECQL5 LONRF3 CXCR2 RBMS2 SLC44A1 GULP1 SERPINB6 BARX2 FCGR3B SELENOW IFT140 GABRB1 NPHS2 BLTP3B A4GNT CASP2 ABHD10 MT1M NIN HAPLN2 GOT1 SORD KIT DNAI7 ATXN7L3B PLEK HCRTR2 APOL5 MRPL48 HIRA DNAI2 ZNF835 FGD2 COXFA4 IL2 ELL SNRPB ANXA9 RNF19B OTUD7B NIPAL2 LALBA CHD7 RIN3 ARPC5L QSOX1 KBTBD4 CYTL1 OTULINL HCFC2 AGTR2 CABP1 TREM1 TRPA1 RARG H2BC15 WDR4 PRL MIP FKRP CDH8 ADCY8 GNPTAB SERPINA6 MAP3K3 GNB5 SPACA9 SLC13A3 GIPC2 TTR CYP2B6 UNC13A CACNA1G TTC38 SLC25A11 CDHR5 IPPK PREB GZMK TXNDC15 ARHGAP28 ZNF557 CELA3B PPP1R14B IRS1 PRKN STRA6 BCS1L NEFH PADI4 PTGES2 RFPL3 CAMP UBP1 OSM CYFIP2 ADAM11 CMC2 GPATCH4 SYP HELLS TLR8 VSX1 SUOX IFI35 MAP3K1 CLEC11A NKG7 TGFB2 SUCLG1 KCMF1 KIR2DL4 CASP3 SERPINF1 GRB2 CHST2 CDCA4 TMEM134 OLFM1 NTN1 KRT76 TAAR5 SLC10A3 MRPL34 STOML2 OCEL1 ARHGAP35 SNRNP25 NRDE2 E2F5 LIME1 TSPAN15 FYN SHROOM2 WWC1 AMOT SF3A2 CLCF1 RNF144A CFP NOTCH1 ACSS3 WDR12 PDZRN3 RAB32 DPF3 LONP1 HMGCS1 SLC12A3 TCIRG1 ING4 GIMAP4 WDCP B4GALT3 TCF7 SLC6A12 L1CAM TCFL5 A4GALT SLC49A3 TM7SF3 SV2A PMEPA1 MPST RANBP3 TCN2 CD5 UQCC1 HOXB2 MKRN2 BACE1 ESRRA RBM34 IFT57 FAS SQOR CYP4F2 MAPT TMEM59L STIMATE ACO1 NSDHL FKBP15 ADTRP DTNB TCTA MCM4 PLEKHA6 KIF4A PTRH2 STK38L ITGB7 UMPS AIRIM SIX2 PDE4A PLEKHA4 CST4 FGD1 PTPN2 ZBTB24 STT3A PIERCE1 ZNF287 JCAD AIF1 CNGA1 ADGRL3 PGLYRP4 ARHGEF4 ZNF343 ALOX5 CDKN2C SOX5 TFAP2B DGKQ COX7C MC4R DBF4B MGST2 ACOT13 NDUFA10 ZNF484 GNPAT GC YRDC ATP5MC3 EED MBOAT2 STAMBP FSCN2 GCHFR PLA2G1B HBEGF DIO1 CTPS1 CSTF2 TIMM44
Column: medi-105-e48819-s008.xlsx-DEG-Table_S7_DEG_of_sarcopenia_and_chronic_pain

Paper: PMC13183096
